Gene lists read by software from the paper's tables and supplementary files (Rummagene). Names were converted to human gene symbols, whatever the organism studied; row order is not kept.

Genes (6): DDC, DTWD2, KCNB2, NDST4, NR4A2, RAPGEF1
Column: v1.xml-Table_5-Gene

Paper: PMC4286179
